Paper: PMC7291080
Gene lists read by software from the paper's tables and supplementary files (Rummagene). Names were converted to human gene symbols, whatever the organism studied; row order is not kept.

Column: cells-09-01265.nxml--Gene
Caption: terms. In the Supplementary Table S1, the expression of all 133 genes are presented. **Table 2**  Gene symbols of 16 genes with the largest change expression, Entrez gene IDs, fold change in expression ratio, corrected p-values, and mean value of fold change ratio of studied genesSFRP5HMGCRHMGB1ZC3H8ARF6RHBDD1NLRP1ITSN1STK17ATLE1COL3A1SFRP4CTGFHTR2BVCAM1TNFRSF11B
Genes (19): ACTB, ARF6, CCN2, COL3A1, GAPDH, HMGB1, HMGCR, HPRT1, HTR2B, ITSN1, NLRP1, RHBDD1, SFRP4, SFRP5, STK17A, TLE1, TNFRSF11B, VCAM1, ZC3H8

Column: cells-09-01265.nxml--Gene_Symbol
Genes (16): ARF6, CCN2, COL3A1, HMGB1, HMGCR, HTR2B, ITSN1, NLRP1, RHBDD1, SFRP4, SFRP5, STK17A, TLE1, TNFRSF11B, VCAM1, ZC3H8
